Gene lists read by software from the paper's tables and supplementary files (Rummagene). Names were converted to human gene symbols, whatever the organism studied; row order is not kept.

Genes (47): CARM1 CDYL CHD3 DNMT1 DNMT3A EHMT1 ELP3 HAT1 HDAC8 HDAC9 ING3 ING4 INO80C INO80E JMJD6 KAT6B KDM2B KDM5C KDM6A KMT2C KMT5A KMT5B KMT5C MBD1 MBD2 MCRS1 MTA1 NAT10 NSD1 NSD2 PHF8 PRMT2 RBBP4 RUVBL2 SETD4 SETD5 SETD6 SETDB2 SETMAR SIRT2 SIRT5 SIRT7 SMARCA4 SMARCC2 SMARCD2 SMYD3 SUV39H2
Column: ijms-24-09825.pdf-0-Elements

Paper: PMC10297931
